Paper: PMC10265992
Gene lists read by software from the paper's tables and supplementary files (Rummagene). Names were converted to human gene symbols, whatever the organism studied; row order is not kept.

Column: Table3.xlsx-Mild_vs_Control-GENE
Genes (741): OR52I1 EPHB3 LIPM GAL ZNF682 GLI4 SLC25A33 PYCR1 DNASE1L2 GFM2 POLR1E PTCH1 CTSG PRSS35 CLDN25 RCL1 ZDHHC18 WDR49 WNT2 C19orf25 ZNF446 RWDD1 ELK1 UFM1 P2RX7 SELP CDK15 CENPF PRDM13 TGIF1 MYL11 UBXN1 UGCG IPO13 CTAGE9 SMIM15 TFRC PEG10 ZSCAN5B PCNP KRT20 ZNF410 IGFL1 CRELD2 CCL3L1 NFE2L2 KCTD6 TUBGCP5 DEPDC1B PNO1 GAL3ST2 FAM209B UROC1 BNIP1 CCDC181 NECAP1 SERPINA9 MCM7 CP OR4P4 PRAMEF2 PNMA5 URB2 CCDC59 LYSMD3 ETV3L TBX20 PTPRF LRRC10B ST7L CALHM2 CBLL1 OR2G2 SEC14L2 TIMM50 BACE1 ZMYM6 WDCP CCNE1 MOS RASGEF1B TAF5L CREM DGKE ZNF165 ZSCAN16 ITGAL SBNO1 CPAP HMGXB4 HSD17B14 KIFBP CX3CL1 HIF1A USP16 BCAS2 MYO1C GRAMD2B MCAT METTL17 TPT1 CLCNKA RABL6 YTHDF3 PLPP3 CX3CR1 TCN1 C1orf216 CACNB4 NCBP1 MFSD11 MYLIP MGP SLC26A2 RHBDD2 SRCIN1 ICOS BMP2 LAMTOR3 EIF2AK3 HARS1 TMUB2 LPAR4 RBFA CDK7 RAE1 ITGA2 TRIM17 CD300A KIF18B MAP3K7CL OLFM1 DUSP5 PWWP3B JOSD1 BCL7B TSPAN11 LIM2 CTXN3 FOXO6 HS1BP3 CDCA3 FOXI1 ILF2 LRRC40 JAM3 PBX4 BRD9 CDC14A FASN TSPEAR NOTCH4 ZNF775 OR13D1 IRAG2 SMIM3 PLK3 BUD31 GJB6 NRIP3 NAA16 IL36R G2E3 PPP6R3 NUP62CL RARS1 RAB24 MBD3L1 TMEM74B CFAP47 CCDC116 ZBTB10 PIGG LASP1 CTDSP1 SPINK6 SLC5A10 ADRA1A CD46 PA2G4 SLC38A11 COL4A6 IVNS1ABP DNAJB9 SLK NDUFAF6 FOXN1 ANKRD34A SLU7 DBF4 ZNF506 CDH9 LCN1 THAP7 TM4SF4 DDX19B RPL3 PI3 SLC18A1 HSP90AB1 SBSPON RBM43 AHSG OMD DRD1 ELL2 PPM1D DRAXIN FNBP4 SC5D SACK1E CERS5 PDE1A BCL2L15 SLCO2A1 TMEM255A SCRIB TLX1 OR4D6 KDM4B MYO1D UGT2B28 SLC19A3 CPSF4L RPS6KB1 FGFBP1 CCDC9 BAG4 NHS SLC22A31 RLF HSPA13 AKIRIN1 NSUN6 GPR83 KRTAP11-1 CD207 TRIP10 RGS17 NYAP1 SDR9C7 SLC25A3 RGS21 THOC1 ANOS1 KRT5 SMAD7 ADM5 SHLD2 KIF6 AMDHD1 PCSK6 AKAP4 KRTAP10-9 RABGGTB ARL5B KLHL5 DCST1 KATNA1 MAPK6 MATN3 STRA8 VPS51 GPR17 DDX39A CXCL1 LETMD1 PDE10A PDCD2 RBM18 RUSC2 CES4A GSG1L NUP133 GPR33 DYRK3 PGK1 SEH1L AMZ1 PPIP5K1 PYROXD1 CCDC85B PELI1 SNRPF PRR9 GABRB3 RINT1 PAPOLB INSYN1 IMMP1L SMIM21 EZH2 DDX47 SPRN KPNA2 NGDN OMG ITPR1 RPS8 MTFP1 MROH2B TCP10L MRPS7 ZCCHC10 AIG1 ARF4 MC4R CHID1 CHIT1 RAPGEF4 SPPL3 CIP2A OPN1SW ARAP3 IL18R1 SNPH UGT3A2 KAT5 OR10K2 KLHL24 GRAMD2A GPR132 OR5M8 KL DCTD GNL1 USP12 AVPI1 NVL FZR1 CLN8 MORN4 FAM107A SPIRE2 OTUD7A TMC6 OR6C65 RGCC NBDY LIMS2 SLC22A13 FBXO4 NR5A2 TNFAIP3 WFDC13 AHSP MARCHF8 BATF MAK16 RAB36 SLC6A17 E2F1 MYOC MYO1H YJU2 GSTA1 TRAIP PFKFB1 NFIA SNF8 DRC12 SPATA7 ANKRD65 DPPA2 HTR1D DNAJB2 TSR1 KREMEN1 CTPS1 ADAM11 MT1X LIMK1 CMKLR1 RILP PRUNE2 UROS ACMSD POLR3F OR4A16 EXOC3L2 EOGT TMCO2 LRRC75B EPHA4 HBP1 TIMM23 TOB2 SPATA22 OR1J2 KIAA1328 BCL7A PCYT2 DIPK1A MOBP NOP58 RFC5 DUS3L TTC36 TCEAL7 ZP4 DEPP1 PMAIP1 OTOG FCGBP BRMS1L TMSB4Y ETFBKMT NUDT15 CENPE GKN2 C1orf174 FN3KRP PPM1N RSBN1L SPIN2B WDR11 SLC39A14 GPHA2 GNG11 ACTRT2 KIF12 RSRC2 WNT11 ZNF479 GAS1 SINHCAF PAXBP1 TFF1 PRKX CCT2 GPR183 CRISP2 DKK1 HSPA14 KCNC4 OR2T35 P2RY1 ASNS KLK12 TIMM44 FBXO42 ESS2 FBXO5 BHLHA9 TOP2A EYA4 PIP4P1 EBI3 SUCO KLHL1 KLF14 OR51Q1 MFSD6L TRIM49 PTPN18 FHIP1A ADGRL3 PRP4K SRRD TIMM17A SERPINB3 B4GALT7 ZNF428 MED26 ALDOB LGR5 MYH4 PELI3 FEM1C OR2A14 UFD1 RPLP1 GPR85 LY6G5C EIF1 CMAS ACSF2 TRNT1 DNAJC14 AMY2B DDX52 LEPROTL1 ZFYVE27 CTAGE1 ELOVL5 TP53INP2 RAF1 NR4A3 ASCL4 STK40 SCG2 ZNF496 TNFRSF1A SPRR2F MMP14 ARID5B ADIPOR1 CALD1 SARAF CCNL1 IGF2R ARRB1 ZCCHC24 TRIM64C PNLIPRP1 SIGLEC9 POFUT2 SYN1 ZNF350 SIRPD TFDP1 TMEM132A LCLAT1 DUSP4 KHNYN CFI ABHD18 HUS1B TMEM233 ZBTB7B OXTR SH3BP4 ATP9A POU3F3 PTGER4 HAS2 C9orf50 OR51A7 GUCA1B ABCA4 SCML2 SYAP1 NET1 KLF3 ZCWPW1 PEX10 ZNF322 PMEL GUCY1A1 DUSP6 ADSS1 SLC25A16 PPP1R27 DCAF16 EEF2KMT POLR3E DNAJB11 PLGRKT ANK1 ZNF860 GUK1 B3GNT9 NAF1 CCDC40 CSPG4 AREG TDRD12 PAX6 TIPARP ASPNAT SMAD4 PIK3CA PSMA3 SLC7A5 CFAP210 CAB39 CDH1 TYW1 SLC45A2 PLEKHH3 SMG5 SDR16C5 ADIPOQ ZNF737 ERVK3-1 PI4K2B PADI6 LHFPL4 TRIP12 GDPGP1 PCBP2 MTCH1 RBM17 SLC1A7 SERINC2 PRKAA1 WTAP DDX20 C1QTNF8 C20orf204 FOXA3 METTL15 TAPT1 SRGAP3 PPP1CB MCM4 NTN5 CXCL14 CTNNAL1 HMX3 ACAP3 SLC24A4 BACE2 ACAD8 DUSP10 PLEK TBX1 MCM6 MEIS2 SDCCAG8 CCDC127 TYMS QNG1 CIMAP2 RPLP2 PCDHB11 RRM2 ZFAND2B KLHDC2 FBXL8 TSC22D2 CCR4 SPATA1 NMI EIF5 FYCO1 AFAP1L1 PROM2 AP3M2 TXNDC11 MALT1 CTBP2 ERO1A TMED5 ZC3HC1 RDH13 EXOC3L1 SNX31 UPK1A KIAA2013 VGLL3 OR51M1 SUPT16H COQ10B TCF23 PAPPA RGS3 KRTAP5-5 LDLRAP1 RTL3 HAUS2 SCGB3A1 RGS7BP ZMYM2 AKR1D1 WDR74 ADIPOR2 RNF11 OSM CEP55 ATAT1 SPMIP1 ZNF2 PHYHIP TMEM131L SLC27A3 MARK4 SRP19 SDCBP CCDC13 MXI1 OR2G3 RIPPLY1 GARIN5A ATG16L1 LGALS9C SLC38A3 ADAM20 SPTY2D1 MT3 MYBBP1A OSER1 DIP2C TTLL6 ZNF341 PARD6B KRTAP29-1 TSGA10 EDDM3A KDM4D LDHAL6A DENND4C MS4A12 IDI1 KAZALD1 PLK1 FAM228A UPP2 PIGA ACAA2 LOC105372204 PSTK WWTR1 GRPEL1 SLC25A30 SLC16A9 ZNF813 HERPUD1 SLAMF8 ESPL1 GNAS IRAK4 ILKAP RRM1 SPRY4 CD200R1L AAR2 IBSP SMARCB1 ATG14 DHX15 USP15 MAD1L1 KLHL11 ZNF326 RGS1 SPAG6 SUPT7L SRMS CLYBL FAM229A MAIP1 CENPU SREBF1 EPB41L4A EID2 NAPG TAF1D HNRNPA3 GPR68 CENPN
